Gene lists read by software from the paper's tables and supplementary files (Rummagene). Names were converted to human gene symbols, whatever the organism studied; row order is not kept.

Genes (178): ABCC3, ADARB2, ADIRF, ALDH3A1, ANGPTL4, ANK2, ANK3, ANKS1B, ANLN, AP1M2, AP1S1, ASPM, ATAD2, ATOX1, AURKA, BICC1, BIRC3, BIRC5, BRCA1, BRCA2, CA2, CALB1, CAMK2N1, CCNA1, CCNB1, CCNB2, CD24, CDC20, CDH13, CDH4, CDK1, CDKN3, CENPE, CENPF, CEP128, CKS1B, CKS2, COL4A5, COL4A6, CSF3, CSMD3, CSTA, CXCL1, CXCL8, CYP1B1, DCN, DGKH, DIAPH3, DKK1, DLGAP5, DMKN, DPYD, DTL, EBF1, EHBP1, EIF4EBP1, ELF3, ESRP1, FABP5, FBXO32, FGFBP1, FN1, FRAS1, FXYD3, GCLC, GCNT1, GFPT2, GHR, H4C3, HMGB2, HMMR, HSPB1, ID1, IMMP2L, KCNK15, KCNQ5, KIF14, KLK10, KPNA2, KRT14, KRT15, KRT16, KRT17, KRT5, KRT6A, KRT6B, KYNU, LAD1, LTBP1, MAD2L1, MAL2, MAPK10, MAST4, MDH2, MELK, MKI67, MRPL15, MT1E, MT2A, MUC1, MYO1B, NEDD4L, NEK2, NUF2, NUSAP1, PAPPA, PCDH9, PCED1B, PDE7B, PDK4, PDZK1IP1, PFN1, PHLDA1, PI3, PLCB1, PLK1, PNLIPRP3, PRC1, PSCA, PTGFR, PTTG1, RARRES1, RERG, RFC3, RHOD, RIPOR2, RRM2, S100A10, S100A2, S100A8, S100A9, SAA1, SAA2, SELENOP, SEMA3C, SERINC2, SERPINA3, SERPINE2, SHC1, SLC16A3, SLC35F3, SLC39A8, SLC7A2, SLPI, SMC4, SNCG, SNRPN, SOD2, SORBS2, SPRR1B, SPRR2A, SRGAP3, ST6GALNAC3, SULT1E1, TACSTD2, TANC2, TBC1D4, TGM1, THSD4, TMEM147, TMSB10, TNFRSF12A, TNFRSF6B, TOP2A, TOP6BL, TPX2, TSHZ2, TSPAN1, TUBA1B, TWIST1, UBE2C, UBE2S, UBE2T, VARS2, VWA8, WFDC2, YIF1A, ZPR1
Column: 13073_2024_1407_MOESM4_ESM.xlsx-NTs_top20-gene

Genes (207): ACKR3, ACTG2, ADAMTS19, AFAP1L2, AFF3, AGR2, ANXA3, AQP3, ARL6IP1, ASPM, ATAD2, AURKA, BACH1, BAG1, BBLN, BCAS1, BCL2, BIRC5, BMPER, BRCA1, BRCA2, BRIP1, CACNA1D, CAV1, CCNB1, CCNB2, CCNE2, CCSER1, CDC20, CDK1, CDKN3, CDT1, CENPA, CENPE, CENPF, CENPK, CKS2, CLDN4, CLSPN, CLU, COX6C, CRABP2, CTNND2, CTSD, DDIT3, DDIT4, DHFR, DLGAP5, DUT, EEIG2, ELAPOR1, EPHA4, ESR1, FABP5, FAM111B, FES, FGF13, FHL2, FOS, FRK, FTH1, FTL, GADD45A, GAPDH, GDF15, GFRA1, GINS2, GNAI2, GPRC5A, H1-10, H1-2, H1-3, H1-4, H1-5, H2AC20, H2AC25, H2AZ1, H4C3, HELLS, HES1, HIVEP3, HMGB2, HMMR, HMOX1, ID3, IFI27, IGF1R, IGFBP2, IGFBP4, IGFBP5, IL24, KIF14, KIF23, KNSTRN, KPNA2, KRT17, KRT18, KRT19, KRT8, KRT80, LDLRAD4, LDOC1, LTBP1, LXN, LY6E, MAGI3, MALRD1, MAML3, MCM10, MCM3, MCM7, MDK, MKI67, MND1, MRPL12, MT-ATP6, MT-ATP8, MT-CO1, MT-CO2, MT-CO3, MT-CYB, MT-ND1, MT-ND2, MT-ND3, MT-ND4, MT-ND6, MT2A, MXD4, MYBL2, MYO1B, NAALADL2, NCAM2, NCAPG2, NFATC4, NOP53, NRCAM, NUF2, NUPR1, NUSAP1, OSGIN1, PAPSS2, PCLAF, PCNA, PFN1, PGR, PHGDH, PHLDA3, PIF1, PKMYT1, PLCG2, PLK1, PLXDC2, PRC1, PRDX2, PRELID1, PREX1, PRLR, PRR11, PTTG1, RAD51B, RAMP1, RASSF8, RDX, RGS6, RHOBTB3, RORA, RPS27L, RRM2, S100A11, SLC24A3, SLC3A2, SLC7A5, SNRNP25, SPINT2, SQSTM1, SRGAP1, SRM, ST8SIA6, STMN1, SYNE2, SYTL2, TBC1D5, TEX14, TFF1, TFF3, TGFB2, THSD4, TIMP3, TK1, TMEM265, TNFRSF11B, TNFRSF12A, TOP2A, TPX2, TROAP, TRPS1, TUBA1B, TUBB, TXNIP, TXNRD1, UBE2C, UBE2E2, UBE2S, UGDH, WBP1, XBP1, ZFP36L2
Column: 13073_2024_1407_MOESM4_ESM.xlsx-PTs_top20-gene

Genes (186): ABCC3, ACTB, ADGRV1, AGAP1, AGR2, ALCAM, ANXA3, AREG, ARHGAP26, ARL6IP1, ASPM, ATAD2, ATF4, AURKA, BASP1, BCAS3, BRIP1, BTG1, C1QBP, CA2, CADPS2, CALR, CCNB1, CD83, CDKN3, CENPA, CENPE, CENPF, CIRBP, CKS1B, CKS2, CRELD2, CSGALNACT1, CTNND2, DCTPP1, DDIT3, DHFR, DNAJB11, DOCK4, DUT, EEF1A1, EEF1A2, EFNA1, EGLN3, EIF1, EIF5, ESR1, EYA2, FAF1, FGF13, FOS, FOXP1, FTL, FXYD3, G6PD, GAPDH, GINS2, GMNN, GPC6, GRHL2, GRIP1, GSN, H1-3, H1-4, H1-5, H2AC20, H2AC6, H2AZ1, H4C3, HERPUD1, HEXIM1, HMGB1, HMGB2, HMMR, HNRNPAB, HSP90B1, HSPA5, HSPB1, IER5, IFRD1, IGFBP5, INPP4B, INTS6, JUN, KDELR2, KIAA0825, KPNA2, KRT10, KRT19, KRT81, LGALS3, LRP1B, MANF, MAP7, MCM3, MCM6, MCM7, MKI67, MSH6, MSMB, MUCL1, NASP, NCOA3, NEBL, NFKBIA, NFKBIZ, NHP2, NME1, NUCB2, OSTC, PACS1, PCLAF, PCNA, PDIA3, PDIA4, PFDN4, PFN1, PHLDA3, PLCG2, PLK1, PNN, POLR2A, PPIB, PPM1D, PPP1R15A, PRDX2, PRICKLE2, PRKD1, PSME2, PTTG1, RAD51B, RANBP1, RANBP17, RPL10A, RPL30, RPL34, RPS18, RPS26, RPS27, RPS27L, RRM2, S100A14, S100P, SCD, SDF2L1, SELENBP1, SELENOK, SELENOS, SERP1, SERTAD1, SLC38A2, SLC3A2, SNRPA1, SPIDR, SQSTM1, SRGAP1, SRSF2, SRSF7, SSR3, STMN1, TANC2, TBC1D5, TENT5C, TEX14, TK1, TMEM265, TMPO, TNFRSF12A, TOP2A, TPX2, TUBA1B, TUBA1C, TUBB, TUBB3, TUBB4B, TXNIP, TYMS, UBC, UBE2C, UBE2S, UBE2T, UNG, USP32, WWOX, XBP1, ZNF217
Column: 13073_2024_1407_MOESM4_ESM.xlsx-RTs_top20-gene

Genes (1908): AARS1, AASDHPPT, AATF, ABCA12, ABCA6, ABCA9, ABCB10, ABCB8, ABCC1, ABCC4, ABCF2, ABHD3, ABL1, ABL2, ACACA, ACAT1, ACAT2, ACBD3, ACBD6, ACER3, ACSF2, ACSL1, ACSL3, ACTG1, ACTL6A, ACTN4, ACTR3B, ADAM9, ADCY9, ADIPOR2, ADIRF, ADISSP, ADK, ADNP, AFG1L, AFG2A, AFG3L2, AGAP1, AGK, AGO3, AGPAT5, AGPS, AHCTF1, AHCYL2, AHI1, AHNAK, AHNAK2, AHR, AHSA1, AIMP1, AIMP2, AKAP9, AKR1C1, AKR1C2, AKR1C3, AKT3, ALCAM, ALDH18A1, ALDH1L2, ALDH3A1, ALG13, ALG5, ALG8, ALYREF, AMBRA1, AMOTL1, ANAPC1, ANAPC5, ANGEL2, ANGPT1, ANK2, ANK3, ANKIB1, ANKMY1, ANKRD11, ANKRD16, ANKRD28, ANKRD46, ANKS1A, ANKS1B, ANLN, ANP32A, ANP32B, ANP32E, ANXA7, AP2A2, AP2B1, AP3B1, AP3D1, AP3M2, AP5B1, API5, APIP, APLP2, APP, APTX, ARB2A, ARCN1, AREG, ARF1, ARFGEF1, ARFGEF2, ARG2, ARHGAP21, ARHGAP26, ARHGAP32, ARHGAP35, ARHGEF10, ARHGEF12, ARHGEF2, ARID1A, ARID1B, ARID2, ARID5B, ARIH2, ARL15, ARLN, ARMC8, ARMH3, ARSJ, ARV1, ASAP1, ASB3, ASCC3, ASL, ASPH, ASPM, ASS1, ATAD1, ATAD2, ATAD2B, ATAD5, ATE1, ATF7IP, ATG10, ATIC, ATM, ATP11C, ATP13A3, ATP2A2, ATP2B1, ATP2B4, ATP9B, ATR, ATXN1, ATXN2, ATXN7L1, AVL9, AXL, AZIN1, B2M, B3GALNT2, B4GALT6, BABAM2, BACC1, BAIAP2L1, BARD1, BASP1, BAZ1B, BBLN, BBOX1, BCAP29, BCAR3, BCL2L12, BCL6, BDP1, BIRC5, BIRC6, BIVM, BLCAP, BLTP3A, BLVRB, BMPR1A, BMPR1B, BNIP3L, BOD1, BOP1, BPNT2, BRAF, BRCA1, BRCA2, BRD4, BRD7, BRI3BP, BRIX1, BSG, BTBD10, BTG1, BUD23, BUD31, BZW2, C11orf58, C19orf25, C1QBP, C1R, C1orf21, C3, C8orf33, C8orf76, CAAP1, CAB39, CACYBP, CADM3, CALD1, CALM3, CALR, CALU, CAMK2N1, CAMKMT, CAMSAP2, CAND1, CANX, CAPN7, CAPRIN1, CAPZA2, CARD16, CARNMT1, CARS1, CARS2, CASD1, CASK, CAVIN3, CBFA2T2, CBR4, CCDC122, CCDC138, CCDC25, CCDC34, CCDC47, CCDC59, CCDC80, CCDC85B, CCDC88A, CCDC91, CCM2, CCNA1, CCNA2, CCNB1, CCNB2, CCSER2, CCT2, CCT4, CCT5, CCT6A, CCT7, CD109, CD14, CD24, CD320, CD46, CD55, CD58, CD81, CD9, CDC123, CDC16, CDC20, CDC42BPA, CDH4, CDIN1, CDK13, CDK6, CDK8, CDKAL1, CDKL1, CDKN3, CDT1, CEBPZ, CELF1, CENPA, CENPE, CENPF, CENPH, CENPM, CENPN, CENPP, CENPU, CENPV, CENPW, CEP112, CEP128, CEP192, CEP290, CEP55, CEP57, CEP83, CERS2, CERS6, CFAP97, CFB, CFH, CHCHD3, CHD1, CHD4, CHD7, CHD9, CHID1, CHKA, CHLSN, CIT, CITED2, CKAP4, CKAP5, CKB, CKLF, CKS1B, CKS2, CLASP2, CLEC2B, CLHC1, CLIC3, CLIP1, CLMP, CLPB, CLSTN1, CLU, CLYBL, CMSS1, CMTM4, CNIH4, CNOT1, CNOT4, COA1, COBL, COBLL1, COG3, COG5, COL4A2, COL4A5, COL4A6, COLGALT1, COMMD10, COP1, COPB1, COPRS, COPS3, COQ2, COX7B, COX8A, COXFA4L3, CPE, CPNE3, CPSF2, CPSF6, CPT1A, CRCP, CREB1, CREB3L2, CREB5, CREG1, CRIP2, CRTC1, CSE1L, CSF3, CSMD3, CSNK1G1, CSNK2A1, CSPP1, CST3, CSTA, CSTB, CSTF3, CTNNAL1, CTNNBL1, CTNND1, CTPS1, CTR9, CTSC, CTSL, CTSZ, CUL1, CUL3, CUL4A, CUL5, CUX1, CWC27, CXCL1, CXCL8, CYB5A, CYB5R1, CYC1, CYCS, CYP20A1, CYP2R1, CYP4B1, CYP51A1, CYRIB, DAPK2, DARS1, DARS2, DAZAP1, DBF4, DCAF13, DCN, DCPS, DCUN1D5, DDHD1, DDIT4, DDX1, DDX10, DDX18, DDX21, DDX27, DDX39A, DDX39B, DDX3X, DDX46, DDX50, DECR1, DEGS1, DEK, DENND1A, DENND1B, DENND4A, DENND5A, DENND5B, DENND6A, DENR, DEPDC1, DERL1, DGKH, DGKZ, DHCR7, DHRS1, DHX29, DHX34, DHX36, DHX9, DIAPH1, DIAPH3, DIDO1, DIP2B, DIS3L, DIS3L2, DKC1, DKK1, DLAT, DLC1, DLD, DLG1, DLGAP5, DMGDH, DMTF1, DNAH14, DNAJB11, DNAJB14, DNAJC1, DNAJC10, DNAJC15, DNAJC2, DNAJC21, DNAJC3, DNAJC7, DNAJC9, DNASE2, DNHD1, DNM1L, DNM2, DNMT1, DOCK5, DOCK7, DOCK9, DOP1A, DPAGT1, DPH6, DPM1, DRAP1, DRC8, DSC3, DSCAM, DSG2, DSP, DTD1, DTL, DTNB, DTYMK, DUS3L, DUSP23, DYM, DYNC1H1, DYNC1LI1, DYNC2H1, DYRK1A, DZIP1, E2F5, EBNA1BP2, ECT2, EDEM3, EEA1, EED, EEF1A1, EEF1AKMT2, EGFR, EGLN1, EHF, EIF2AK1, EIF2AK4, EIF2B3, EIF2S1, EIF2S2, EIF3A, EIF3B, EIF3J, EIF4EBP1, EIF4G2, EIF4G3, EIF5, EIF5A, EIF5B, ELAVL1, ELF1, ELF3, ELK4, ELOC, ELP3, ELP4, EMC9, EML2, EMSY, ENAH, ENDOD1, ENOSF1, ENSA, ENTR1, EPB41, EPC1, EPCAM, EPRS1, EPS15, EPS15L1, ERC1, ERCC6L2, ERCC8, ERRFI1, ESF1, ESRP1, ESYT2, EVI5, EWSR1, EXOC2, EXOC4, EXOSC7, EXOSC8, EXPH5, EXT1, EXT2, EZH2, FABP5, FADS3, FAF1, FAM120A, FAM135A, FAM13A, FAM168A, FAM169A, FAM20B, FAM241A, FANCI, FAR1, FARS2, FARSA, FARSB, FASTKD1, FAT2, FBL, FBN2, FBXL17, FBXL2, FBXO2, FBXO22, FBXO32, FBXW7, FCHSD2, FDFT1, FDPS, FERMT1, FGD4, FH, FHL3, FHOD3, FILIP1L, FIP1L1, FJX1, FKBP9, FKTN, FLNB, FLRT2, FMNL2, FN1, FNBP4, FNDC3A, FNDC3B, FOCAD, FOXK2, FOXQ1, FRA10AC1, FRAS1, FRMD4B, FRMD6, FSAF1, FSCN1, FTH1, FTL, FTO, FUBP1, FUCA2, FUS, FYB1, FYRD1, FZD6, GABARAP, GABPB1, GADD45A, GADD45GIP1, GALNT10, GALNT11, GALNT18, GALNT7, GANAB, GAPVD1, GART, GATAD2A, GBE1, GBP2, GCFC2, GCHFR, GCLC, GDF15, GFM1, GFPT1, GFPT2, GGCT, GGH, GIGYF2, GLG1, GLMN, GLO1, GLRX, GLS, GLUL, GM2A, GMDS, GMPS, GNAI3, GNL2, GOLGA4, GOLIM4, GOLM1, GON4L, GOT1, GPATCH2, GPATCH4, GPC6, GPHN, GPR108, GPSM2, GPX4, GRB10, GRINA, GRK3, GRN, GSAP, GSK3B, GSPT1, GSS, GSTO2, GTF2E2, GTF2F2, GTF2H1, GTF2IRD1, GTF3A, GTPBP10, GTPBP6, H2AC6, H2AZ1, H2AZ2, H3-3A, HACD3, HACL2, HAT1, HCFC1R1, HDAC4, HDAC8, HDGF, HEATR1, HECTD1, HELLS, HERC2, HERPUD1, HGSNAT, HIBADH, HIPK3, HLA-B, HLCS, HLTF, HMBOX1, HMBS, HMGA2, HMGB1, HMGB2, HMGCS1, HMGN2, HMGN3, HMMR, HNRNPA2B1, HNRNPA3, HNRNPAB, HNRNPD, HNRNPDL, HNRNPF, HNRNPH1, HNRNPH3, HNRNPK, HNRNPM, HNRNPR, HNRNPU, HNRNPUL1, HNRNPUL2, HS3ST3A1, HS6ST2, HSD17B2, HSP90AA1, HSP90AB1, HSP90B1, HSPA1A, HSPA4, HSPA5, HSPA9, HSPB1, HSPBP1, HSPH1, HYOU1, IARS1, IARS2, IBTK, ICE2, ID1, ID2, IDE, IFI27L2, IFI44L, IFITM2, IFITM3, IFRD1, IFRD2, IFT54, IFT88, IGBP1, IGF2BP2, IGF2BP3, IGFBP7, IK, IKZF2, IL32, ILF2, ILF3, ILKAP, IMMP1L, IMMP2L, IMMT, IMPA2, IMPDH1, INO80, INPP5D, INTS10, INTS6, INTS7, INTS9, INVS, IPO5, IPO7, IPO9, IQCB1, IQGAP1, IRAK1BP1, IRF3, IRX3, ITCH, ITFG1, ITGB1, ITGB3BP, ITPR2, JAG1, JARID2, JAZF1, JMJD1C, JPH1, JUN, KANK1, KANSL1, KAT6A, KCNG1, KCNK1, KCNK15, KCNN4, KCNQ5, KCTD3, KDELR2, KDM1A, KDM2A, KDM3B, KDM6A, KDM7A, KHSRP, KIAA1549, KIF14, KIF1B, KIF20B, KIF27, KIF2A, KIF4A, KIRREL1, KLHL42, KMT2A, KMT2C, KMT2E, KMT5B, KPNA1, KPNA3, KPNA4, KPNB1, KRT10, KRT15, KRT81, KTN1, KYNU, LACTB2, LAD1, LAMB1, LAMC1, LAMP1, LARP1, LARP1B, LARS1, LAS1L, LATS2, LBR, LDAH, LDLRAD3, LEPROTL1, LGALS3BP, LMAN1, LMBR1, LMF1, LMNA, LMNB2, LONP1, LONP2, LONRF1, LPGAT1, LRBA, LRCH1, LRCH3, LRP6, LRPPRC, LRR1, LRRC59, LRRC8D, LSM14A, LSM4, LSM5, LSM8, LTC4S, LTV1, LUC7L2, LY6K, LYAR, LYPLA1, LYRM7, MAD2L1, MAGOH, MAGOHB, MAK16, MAN2A1, MAP2, MAP2K1, MAP3K13, MAP3K21, MAP4, MAP4K3, MAPK10, MAPKAP1, MARCKS, MARK3, MAT2A, MAZ, MBD3, MBNL1, MBNL2, MBOAT2, MCC, MCM3, MCM4, MCM6, MCM7, MCMBP, MCPH1, MCTP2, MCUB, MDM2, MDM4, MDN1, ME1, ME2, MED13, MED13L, MED27, MED4, MELK, MET, METAP2, METTL15, METTL2B, METTL8, MFGE8, MGA, MIA3, MICU2, MIPEP, MIPOL1, MKI67, MKLN1, MLEC, MLH1, MLLT10, MME, MMS22L, MNAT1, MND1, MOCOS, MON2, MPC1, MPHOSPH8, MPZL1, MRE11, MRPL1, MRPL15, MRPL17, MRPL21, MRPL3, MRPL4, MRPL48, MRPL52, MRPS26, MRPS28, MRPS31, MRPS5, MRTFA, MRTO4, MSH3, MSH6, MSLN, MT-ATP6, MT-ATP8, MT-CO1, MT-CO2, MT-CYB, MT-ND2, MT-ND3, MT-ND4, MT-ND4L, MT-ND5, MT-ND6, MT1X, MTA3, MTDH, MTFR1, MTHFD1L, MTHFD2, MTIF2, MTMR2, MTMR6, MTR, MTREX, MUC1, MYBL2, MYCBP2, MYDGF, MYH9, MYL6, MYO16, MYO19, MYO5A, MYO6, MZT1, N4BP2L2, NAA15, NAA25, NAA35, NAE1, NAP1L4, NARS1, NARS2, NASP, NAT10, NAV2, NBAS, NBPF15, NCAPD2, NCAPD3, NCAPG, NCAPG2, NCBP1, NCKAP1, NCLN, NCOA6, NCOR1, NDC1, NDFIP1, NDUFA9, NDUFAF2, NDUFAF4, NDUFAF5, NDUFAF6, NDUFB9, NDUFS1, NDUFS3, NDUFS7, NECTIN1, NEK2, NEMP2, NF1, NFAT5, NFIA, NFIB, NFKBIZ, NFX1, NHSL1, NIPAL2, NIPBL, NIPSNAP2, NLGN4X, NLN, NMU, NNT, NOC2L, NOC3L, NOL10, NOL7, NOM1, NOP14, NOP56, NOP58, NPAS2, NPC2, NPM3, NR2C2, NR2F6, NR3C1, NRDC, NREP, NRF1, NRP2, NSD1, NSD3, NSMAF, NSMCE2, NSMCE4A, NSUN5, NT5C, NT5C3A, NT5E, NTHL1, NUBPL, NUCKS1, NUCLEOLIN, NUDC, NUDCD1, NUDCD3, NUDT1, NUDT15, NUF2, NUP107, NUP133, NUP160, NUP205, NUP54, NUP58, NUP88, NUP98, NUSAP1, NVL, OAS1, ODC1, ODR4, OGDH, OGT, OPTN, ORC5, OSBPL10, OSBPL1A, OSBPL3, OTUD6B, OXCT1, OXR1, PA2G4, PACRGL, PACSIN3, PAK1, PAK1IP1, PAK2, PAK3, PAM16, PAN3, PANK2, PARD3B, PARN, PARP1, PARP4, PARPBP, PARVB, PAXBP1, PBK, PBRM1, PBX1, PBX3, PCBD2, PCCA, PCED1B, PCF11, PCID2, PCK2, PCLAF, PCLO, PCM1, PCMT1, PCNA, PCNX2, PCSK1N, PCSK6, PDAP1, PDCD11, PDCD2L, PDE10A, PDE3B, PDE4D, PDE8A, PDIA3, PDIA4, PDIA6, PDK4, PDS5A, PDS5B, PDSS1, PDSS2, PDXDC1, PDZK1IP1, PEAK1, PEG10, PER1, PFDN2, PFDN5, PGP, PHACTR4, PHC3, PHF14, PHF19, PHF20, PHF20L1, PHF21A, PHF5A, PHGDH, PHIP, PHTF2, PI3, PIBF1, PICALM, PIGN, PIGU, PIH1D1, PIK3C2A, PINK1, PINX1, PIP5K1A, PITPNC1, PKN2, PKP4, PLAAT3, PLAGL1, PLCB1, PLEC, PLEKHA6, PLEKHJ1, PLK1, PLOD3, PLS3, PLXNA2, PMM2, PMS1, PNKP, PNLIPRP3, PNN, PNO1, PNPT1, PNRC1, POLA1, POLD2, POLH, POLR1B, POLR1F, POLR2L, POLR3G, POM121, POM121C, POP7, POR, POU2F1, PPAN, PPFIA1, PPFIBP1, PPID, PPIH, PPM1G, PPME1, PPP1R12B, PPP1R14B, PPP1R15A, PPP1R35, PPP2CB, PPP2R2A, PPP3CC, PPP3R1, PPP4R3B, PPP5C, PPP6R3, PRAG1, PRC1, PRDX1, PRDX5, PRELID2, PRKAR2A, PRKCE, PRKCSH, PRKDC, PRKRIP1, PRMT1, PRMT3, PRPF19, PRPF8, PRR11, PRRC2C, PRSS12, PSAT1, PSCA, PSD3, PSIP1, PSMC3, PSMC4, PSMC6, PSMD12, PSMD13, PSMD14, PSMD2, PSMD3, PSMD8, PSME1, PSMG1, PSMG4, PSPC1, PSPH, PTBP2, PTCHD4, PTDSS1, PTER, PTGES3, PTGFR, PTK2, PTMA, PTPN12, PTPN4, PTPRA, PTPRG, PTPRK, PTPRZ1, PTS, PTTG1, PUF60, PUM1, PUM2, PUM3, PUS7, PXK, PYCARD, QKI, QSER1, R3HDM1, R3HDM2, RAB13, RAB28, RAB2A, RAB3GAP1, RAB3GAP2, RAB6A, RABEP1, RABGAP1L, RAD21, RAD23A, RAD50, RAD51B, RAD51C, RAD9A, RAI14, RALA, RALGAPA1, RALGAPB, RANBP1, RANBP17, RAP1GDS1, RAPGEF5, RAPGEF6, RASAL2, RB1, RBBP8, RBL1, RBL2, RBM17, RBM26, RBM28, RBM33, RBM39, RBM42, RBM6, RBM8A, RCL1, RCN1, RDH11, RDX, REEP4, RERE, REV3L, REXO2, RFC2, RFC3, RFX3, RFX7, RFXAP, RGS12, RGS20, RHBDD1, RHEB, RHOF, RIC1, RICTOR, RIF1, RINT1, RIOX2, RIPK2, RIPOR2, RNASEH1, RNASEH2B, RNASEK, RNF115, RNF126, RNF169, RNF19A, RNF216, RNF6, ROBO1, ROCK2, RP9, RPA3, RPAP2, RPL22L1, RPL24, RPL26, RPL29, RPL32, RPL34, RPL39, RPL7A, RPP21, RPRD2, RPS24, RPS3A, RPS4X, RPS6KA2, RPTOR, RRAS2, RRBP1, RRM1, RRM2, RRM2B, RRP12, RRP15, RRP9, RRS1, RSBN1L, RSF1, RSRC1, RTN3, RTTN, RUFY3, RUNX1, RUVBL1, RUVBL2, RYK, S100A10, S100A4, S100A6, S100A8, S100A9, S100P, SAA1, SAA2, SAA4, SAAL1, SAC3D1, SACS, SAE1, SAFB, SAMD4A, SAMSN1, SAR1B, SAT1, SBF2, SCD, SCFD1, SCFD2, SCLT1, SCLY, SCMH1, SCNN1B, SCYL1, SDCBP, SDCBP2, SDCCAG8, SEC24D, SEC62, SEC63, SECISBP2, SECTM1, SELENBP1, SELENOH, SELENOI, SELENOM, SELENOP, SELENOS, SEMA3C, SENP5, SENP6, SEPHS1, SEPTIN7, SERPINA1, SERPINA3, SERPINH1, SET, SETD2, SETD5, SETX, SF1, SF3A3, SF3B1, SF3B2, SF3B5, SFN, SFPQ, SFRP1, SFSWAP, SFXN4, SGCE, SGMS1, SGMS2, SH2D3A, SH2D4A, SH3BGRL3, SH3D19, SH3KBP1, SH3RF3, SHC1, SHTN1, SIGMAR1, SIK2, SIK3, SIL1, SIMC1, SIPA1L1, SIPA1L3, SKA2, SKAP2, SLAIN2, SLC12A2, SLC12A8, SLC16A7, SLC1A3, SLC1A5, SLC20A1, SLC20A2, SLC22A15, SLC25A13, SLC25A32, SLC2A9, SLC30A5, SLC30A9, SLC31A1, SLC33A1, SLC35D1, SLC35F2, SLC35F3, SLC36A4, SLC38A1, SLC39A10, SLC39A11, SLC39A3, SLC39A8, SLC3A2, SLC43A3, SLC44A5, SLC4A7, SLC52A2, SLC6A15, SLC71A2, SLC7A1, SLC7A11, SLC7A2, SLC7A5, SLC9B2, SLCO1B3, SLIT2, SLMAP, SLPI, SLTM, SMARCA4, SMARCA5, SMARCB1, SMARCC1, SMC1A, SMC2, SMC3, SMC4, SMC5, SMC6, SMCHD1, SMG1, SMG7, SMIM7, SMOC1, SMS, SMURF2, SMYD2, SMYD3, SNCAIP, SNCG, SND1, SNRPA, SNRPA1, SNRPB, SNRPN, SNW1, SNX13, SNX14, SNX19, SNX27, SNX5, SOD2, SORBS2, SOS1, SOX4, SOX5, SP3, SPAG1, SPAG9, SPART, SPATS2L, SPCS2, SPCS3, SPECC1L, SPEN, SPG11, SPIDR, SPINK5, SPIRE1, SPRR1B, SPTBN1, SQLE, SQOR, SRBD1, SRGAP1, SRI, SRPK1, SRPK2, SRPRA, SRPRB, SSB, SSBP2, SSR3, SSRP1, ST14, ST3GAL3, ST7L, ST8SIA1, STAG1, STAU2, STC2, STIP1, STK17A, STK24, STK3, STK39, STK4, STMN1, STT3A, STT3B, SUCLA2, SUCLG2, SULT1E1, SUMF2, SUN1, SUPT16H, SUPT3H, SUPT4H1, SYBU, SYMPK, SYNCRIP, SYPL1, TAB2, TACSTD2, TAF1, TAF15, TAF1D, TAF2, TAF3, TAF4B, TANC1, TANC2, TANGO6, TAP2, TARBP1, TARS1, TASP1, TAX1BP1, TAX1BP3, TBC1D31, TBC1D4, TBC1D5, TBC1D8, TCEA1, TCERG1, TCF12, TCF3, TCOF1, TDRD3, TEAD1, TENM3, TENM4, TENT2, TERF1, TET3, TEX10, TFB1M, TFCP2L1, TFPI, TGFA, TGM1, TGS1, THADA, THAP12, THEM4, THOC2, THOP1, TIAL1, TIMM10, TIMM44, TIMM50, TIMP1, TIMP3, TINF2, TLN1, TM4SF1, TM7SF3, TM9SF2, TM9SF3, TM9SF4, TMBIM4, TMBIM6, TMCC1, TMED9, TMEFF2, TMEM106B, TMEM117, TMEM120B, TMEM123, TMEM131, TMEM135, TMEM144, TMEM147, TMEM160, TMEM161A, TMEM168, TMEM181, TMEM192, TMEM209, TMEM248, TMEM260, TMEM265, TMEM267, TMEM40, TMEM41B, TMEM68, TMEM70, TMEM87A, TMPO, TMSB10, TMSB4X, TMX2, TMX3, TMX4, TNFRSF10A, TNFRSF10B, TNFRSF12A, TNKS, TNNT1, TNPO2, TNPO3, TNRC18, TOMM40, TOP1, TOP1MT, TOP2A, TOP2B, TOP6BL, TOR3A, TP53I3, TPD52, TPK1, TPM1, TPM3, TPM4, TPP2, TPR, TPX2, TRA2A, TRAP1, TRAPPC10, TRAPPC4, TRAPPC6A, TRAPPC9, TRIB3, TRIM28, TRIM44, TRIM66, TRIO, TRIP12, TRMT11, TROAP, TRPC1, TRPC4AP, TRRAP, TSC22D1, TSEN15, TSEN2, TSHZ2, TSPAN1, TSR1, TTC12, TTC13, TTC17, TTC27, TUBA1B, TUBB4B, TUBGCP3, TUSC3, TWIST1, TWIST2, TXLNG, TXNDC12, TXNIP, TYMP, TYMS, TYW1, U2SURP, UBA2, UBA5, UBA6, UBAC2, UBE2C, UBE2E2, UBE2K, UBE2M, UBE2S, UBE2T, UBE2V2, UBE3A, UBE3C, UBE3D, UBQLN1, UBR1, UBR3, UBR5, UBXN2B, UBXN4, UCHL3, UCHL5, UCK2, UFL1, UGGT2, UIMC1, UNC5B, UPF1, UPF2, UPF3A, UPP1, UQCC2, UQCC3, URGCP, URI1, USP25, USP34, USP40, USP45, USP47, USP53, USP7, USP9X, USPL1, UST, UTP20, UTP23, UTP6, VAMP8, VARS1, VAT1, VCAN, VCL, VDAC3, VEZT, VIRMA, VKORC1L1, VPS13A, VPS13B, VPS35, VPS36, VPS54, VRK1, VRK2, VTI1A, VWA8, WAC, WAPL, WBP4, WDFY2, WDFY3, WDHD1, WDPCP, WDR18, WDR20, WDR3, WDR35, WDR4, WDR43, WDR74, WRN, WWC2, WWOX, XBP1, XKR6, XPO4, XPO5, XPO6, XPO7, XPOT, XPR1, XRCC2, XRCC5, XRCC6, XRN2, XRRA1, YAP1, YARS1, YDJC, YEATS2, YIF1A, YME1L1, YPEL3, YTHDC2, YTHDF3, YWHAE, ZBTB16, ZBTB35, ZC3H13, ZCCHC7, ZDHHC14, ZFAND1, ZFAND3, ZFC3H1, ZFP91, ZFR, ZFYVE16, ZFYVE9, ZHX3, ZNF121, ZNF195, ZNF251, ZNF326, ZNF337, ZNF398, ZNF581, ZNF586, ZNF609, ZNF644, ZNF655, ZNF678, ZNF695, ZNF721, ZNF787, ZNF83, ZNHIT6, ZRANB3, ZXDC
Column: 13073_2024_1407_MOESM5_ESM.xlsx-BRCA-L_Markers-Unnamed_0

Genes (163): AASS, ACAA2, ADAMTS19, ADGRV1, ADIRF, AFF3, AGR2, ALCAM, ANXA2, ARHGAP26, ARL6IP1, ASPM, ATAD2, AURKA, BCL2, BMP7, BRCA1, BRIP1, BST2, CACNA1D, CADPS2, CCNB1, CCNB2, CDC20, CDKN3, CDT1, CENPA, CENPE, CENPF, CENPK, CIB1, CKS2, COX6C, CRABP2, CSGALNACT1, CTNND2, CTSD, CXCL8, DHFR, DLGAP5, DNM3, DOCK4, DSCAM, DUT, EDN1, EEF1A1, EPAS1, ERRFI1, EYA2, FABP5, FBP1, FGF13, FKBP3, FN1, FOXO1, FXYD3, GAL, GAPDH, GATA3, GCNT1, GFRA1, GPC6, GREB1, GSTM3, H1-3, H1-4, H1-5, H2AC20, H4C3, HMGA2, HMGB2, HMMR, ID3, IFI27, IFI6, IFITM3, IL24, ISG15, KCND3, KIAA0825, KPNA2, KRT18, KRT8, KRT81, LDHB, LGALS1, LGALS3, LRP1B, LTBP1, LXN, MALRD1, MCM7, MCTP1, MDGA2, MIS18BP1, MKI67, MND1, MSMB, MT-ATP6, MT-ATP8, MT-CO1, MT-CO3, MT-ND1, MT-ND6, MUCL1, MYBL2, NAALADL2, NCAPG2, NFATC4, NPY1R, NUPR1, NUSAP1, OCIAD2, PALLD, PARD6B, PCLAF, PCNA, PDZK1, PEG10, PGR, PLK1, PLXDC2, PMEPA1, PPM1E, PRC1, PRICKLE2, PRKD1, PRKG1, PRLR, PRR11, PTTG1, RAB27B, RGS6, RHOBTB3, RPS12, RPS27L, RPS7, RRM2, S100A10, S100A16, S100A2, S100A6, S100P, SELENBP1, SEMA3C, SFN, SLITRK6, STARD13, STMN1, SYNE2, TFF3, THSD4, TK1, TOP2A, TPM2, TPT1, TPX2, TRPS1, TUBA1B, UBE2C, UBE2E2, UBE2S, UGDH
Column: 13073_2024_1407_MOESM6_ESM.xlsx-Top20-gene

Genes (455): ABAT, ABCA3, ABCC8, ABCD3, ABCF1, ABHD14A, ABLIM3, ABTB2, ACOX2, ACOX3, ACTR3B, ADAMTS1, ADAMTS3, ADGRG6, ADGRL2, ADIPOR2, ADORA2B, AFTPH, AGR2, AGTR1, AKR7A3, ALCAM, AMIGO2, ANXA9, APBB2, APBB3, APH1B, AREG, ART3, ASAH1, ASTN2, ATP9A, B3GNT3, BACE2, BBS1, BCAS1, BCL11A, BCOR, BEX2, BIN1, BMAL2, BMERB1, BTG3, C14orf93, C1orf21, C21orf91, C3orf18, C3orf52, CA12, CACFD1, CACNG1, CALML5, CAMK2N1, CAMLG, CAPN6, CBFA2T3, CBS, CCL20, CCNJ, CCT4, CD24, CD2BP2, CD8B, CDK20, CDK5RAP3, CEBPG, CERS4, CFAP298, CFAP45, CFB, CHAD, CHI3L1, CHI3L2, CHST2, CIAO3, CIB1, CIRBP, CITED1, CLBA1, CLIC3, CNNM4, COA3, COASY, COL9A3, COQ6, COX6C, CP, CPB1, CRABP1, CREB3L2, CREBL2, CRYAB, CRYBG1, CSRP3, CSTA, CSTB, CTNND2, CTSF, CX3CL1, CXADR, CXCL1, CXCL2, CXCL8, CYB5R1, CYP2B6, CYP39A1, DCPS, DCXR, DDC, DEFB1, DHCR24, DHRS2, DIDO1, DKK1, DNAAF1, DNAJC1, DNAJC12, DNAJC5, DNALI1, DSC3, DUSP13A, DUSP5, DYNC1LI2, DZANK1, E4F1, ECI1, EEF1A2, EEIG1, EGR3, ELOVL2, ELOVL5, EMP2, EPHX3, EPS15L1, ERBB4, ESR1, ETNK2, EVL, EXD2, F7, FABP5, FABP7, FAM107A, FAM114A2, FAM13B, FAM171A1, FAM234B, FBP1, FDXR, FGFBP1, FOLR1, FOXA1, FOXC1, FUT8, FZD7, FZD9, GABRP, GALNS, GALNT15, GALNT3, GALNT6, GARS1, GATA3, GATA6, GDF15, GFOD1, GFRA1, GLI3, GLRB, GLS2, GNAI1, GOLGA1, GP2, GPD1L, GPM6B, GPNMB, GPR162, GPR37, GPRC5A, GRAMD2B, GRIA2, GSTM3, GSTZ1, GUCY1A1, HACD1, HDAC11, HDAC2, HEMK2, HEXIM1, HHAT, HIVEP1, HIVEP2, HSD17B2, HSD17B4, HSPA2, HSPB1, HYOU1, IARS2, ICAM1, ID4, IDH2, IER3, IFT38, IFT70A, IFT88, IGF2BP2, IL12RB2, IL6ST, IL7, IMPA2, INAVA, ING3, INPP5J, IRS1, IRX4, IRX5, JOSD1, KCNJ3, KCNK5, KCNMB1, KHDRBS3, KIAA0040, KIAA0753, KIF13B, KIF16B, KLF5, KLHL7, KLK5, KLK8, KRT16, KRT17, KRT23, KRT86, LAD1, LDHB, LDLRAD4, LRBA, LRIG1, LRP2, LY6D, MACROH2A2, MALL, MAN2B2, MAPRE2, MARCO, MARK1, MATN4, MB, MCCC2, MDFI, MFHAS1, MGMT, MIA, MICALL1, MINDY1, MIPEP, MISP, MKS1, MMP1, MMP12, MPG, MPHOSPH6, MREG, MRPS27, MRPS30, MRTFB, MSN, MSX2, MYB, MYLIP, NAT1, NCALD, NDE1, NDUFAF1, NDUFAF3, NEDD4L, NEK4, NFE2L2, NFIL3, NHERF1, NME5, NMU, NOS1AP, NOTCH1, NR2E3, NUBP2, OCEL1, OGFRL1, OVGP1, OVOL2, PAXIP1, PCDH8, PDCD4, PDZK1, PEX12, PEX7, PGBD5, PGR, PHGDH, PIGQ, PIGT, PIGV, PITX3, PKP1, PLA2G10, PLA2G4A, PLAAT1, PLAT, PLOD3, PLS1, PNPO, POLR2L, PRAME, PRKAA1, PRKX, PROM1, PRR13, PRR15L, PRSS23, PTGFR, PTPN13, PTPRT, PTPRZ1, QDPR, RAB11FIP1, RAB26, RAMP1, RAPGEF6, RBKS, RBM38, RBMS1, RCAN1, REEP5, RELB, REPS2, RIC8B, RLN2, RND3, RNF43, ROGDI, RPH3AL, RPP25, RPS6KA4, RSAD1, RYR1, S100A1, S100A6, S100A9, SACS, SATB1, SCCPDH, SCPEP1, SCUBE2, SEC14L2, SEPHS1, SERPINA3, SERPINA5, SERPINB5, SERPINB6, SERPINB8, SFT2D2, SIDT1, SIX3, SLC13A3, SLC15A1, SLC16A6, SLC22A4, SLC25A21, SLC27A2, SLC38A1, SLC5A6, SLC67A1, SLC6A14, SLC9A1, SLC9A7, SNRNP25, SORD, SOX10, SOX11, SOX12, SPOP, SRD5A1, SREBF1, SRMS, SSBP2, SSH3, STAC, STEAP3, STK4, STUB1, SURF1, SYNJ2BP, SYNM, SYT13, TACR1, TBC1D9, TBX3, TCEAL4, TCF7L1, TCN2, TESMIN, TEX264, TFF1, TFF3, TFRC, THOC5, TJP3, TM4SF1, TMEM80, TMEM9B, TMSB15B, TNFRSF11A, TNNT1, TOB1, TOM1L1, TP53BP2, TPD52, TPSG1, TRIM2, TRIM29, TRMT11, TSPO, TTC12, TTYH1, TUFT1, TUT4, UBASH3A, UBE2E3, UBXN8, UCHL1, UCK2, UEVLD, UGT8, UNG, UQCC1, UQCRH, USB1, VGLL1, VLDLR, WASF3, WDR25, WFDC2, XBP1, YBX3, ZIC1, ZMYND10, ZMYND8, ZNF20, ZNF217, ZNF226, ZNF239, ZNF263, ZNF281, ZNF446, ZNF552
Column: 13073_2024_1407_MOESM7_ESM.xlsx-ER-AAR2

Genes (27): ANO10, ATP2C2, CASC3, CDK18, CEACAM5, CLCA2, CREG1, CUEDC1, CYP2J2, EPN3, ERBB2, FJX1, GSDMB, HGD, HOXC11, ITGA3, KCTD9, LASP1, NR1D1, ORMDL2, PEMT, PGAP3, PHB1, PSMD3, RAP1GAP, SNX7, WIPF2
Column: 13073_2024_1407_MOESM7_ESM.xlsx-HER2-ABCA12

Genes (222): ADGRA2, ADRM1, AHSA1, AK5, ANG, APLP1, ARB2A, ARHGAP11A, ARHGDIB, ATAD5, AUNIP, AURKA, AZIN1, BCKDHB, BHLHE40, BIRC5, BLM, BORCS6, C1RL, CACNA2D3, CAV1, CCHCR1, CCNB1, CCNB2, CDC20, CDC6, CDC7, CDCA4, CDH5, CDKN3, CENPA, CENPN, CENPU, CHCHD2, CHMP1A, CKAP5, CKS1B, CKS2, CLU, CNIH4, CNTN1, COIL, COQ2, CSTF2, CTDSP1, CYBRD1, DDX39A, DDX56, DHTKD1, DIRAS3, DKK2, DLX2, DOCK1, DST, DTYMK, DUSP6, EEF1B2, EIF4A3, EIF6, EMG1, ERMAP, ESD, ESRP1, EXO1, EXOSC4, FADD, FCER1A, FCGBP, FIRRM, FMOD, FOS, FOXE1, FOXM1, FRY, FRZB, FST, FZD4, GALC, GAS6, GCAT, GGH, GINS2, GINS3, GLRX2, GMNN, GNAZ, GNG11, GNG12, GTSE1, H2AX, HMBOX1, HNRNPA2B1, HNRNPC, HOXB6, HPRT1, HSD17B10, HSF1, IGF1, INSIG1, ISOC2, ITGBL1, JHY, JMJD4, KERA, KIF20A, KIF2C, KIF4A, KIZ, LACTB2, LAPTM4B, LAS1L, LETM1, LHFPL6, LMNB2, LPAR6, LRRC17, LRRC59, MAD2L1, MCM10, MCM3, MCM7, MINDY4, MRGBP, MRPL58, MYO9A, NCAPH, NDUFS1, NEIL3, NEK2, NKRF, NR2F2, NUDT1, NUP155, OGN, OLFML3, PELI2, PER1, PIMREG, PIR, PKMYT1, PLSCR4, PLXDC1, POLD1, POLR2D, PRIM1, RBMS3, RCE1, RFC4, RIPPLY3, RNASEH2A, RPP38, RPS6KB2, RRM2, RRS1, RUNX1T1, RUVBL1, S100P, SCAPER, SCNN1B, SEMA5A, SF3B2, SFRP4, SHCBP1, SLC26A3, SLC2A1, SLC39A4, SLIT3, SNRK, SNRPD3, SNX1, SORBS1, SOX17, SPAG5, SPARCL1, SPRY1, SPRY2, SS18L1, STARD13, STEAP1, STIL, STMN1, SUPV3L1, SUV39H1, TACO1, TFPT, TGFB3, TGFBR3, TGIF2, THBD, THOP1, THYN1, TIMELESS, TIMM10, TK1, TLR3, TMC5, TMEM177, TMEM204, TNS2, TOMM34, TPD52L1, TPX2, TRIM24, TRIP13, TSEN34, TTC5, TUBG1, TYMS, UBE2C, UCKL1, VTCN1, VWA5A, WDR45B, WLS, WNT5A, XPOT, YBX2, YTHDF1, ZFHX4, ZNF165, ZNF250, ZNF706
Column: 13073_2024_1407_MOESM7_ESM.xlsx-Proliferation-ABCA6

Genes (67): ANGPTL2, ANKRD46, ATP5IF1, ATP6V1B2, BASP1, BCL3, BICD2, BMP1, CADM1, CEL, COL3A1, COL5A2, COL6A1, CPNE1, CTSA, CYP27B1, DBN1, DDR2, DNASE1L1, ENC1, EPB41L2, EPHB4, EPYC, FKBP14, GFPT2, GLB1, GPHRA, GREM1, ISLR, JPH2, MEF2A, MFAP2, MICOS10-NBL1, MMP14, MMP3, MXRA8, MYO1B, NID1, NOL8, OFD1, OLFML2B, OSMR, PARVA, PDGFB, PDGFRB, PDLIM3, PDLIM7, PIN1, PLAU, PPP1R15A, RPL18, RPS27A, SBDS, SERPINH1, SLC25A12, SNAI2, STAB1, TAGLN, TGFB2, THY1, TNFRSF12A, TPST2, TRAF3, TRAM2, TRIM33, ULK1, ZNF518A
Column: 13073_2024_1407_MOESM7_ESM.xlsx-Invasion-ADAM12

Paper: PMC11572372 (part 1 of 5)
